Paper: PMC4837590
Gene lists read by software from the paper's tables and supplementary files (Rummagene). Names were converted to human gene symbols, whatever the organism studied; row order is not kept.

Column: 13039_2016_244_MOESM1_ESM.xlsx-Sheet1-OMIM_gene_list_associated_with_phenotype
Genes (76): ARMS2 SUMF1 KCNK18 HRG GHRL TSEN2 JAGN1 ATP2B2 UROS ADRB1 FGFR2 VHL SHOC2 BAG3 VAX1 BTD MASP1 SYN2 CRBN RBM20 CLDN16 ALG12 CCDC50 KNG1 HABP2 RAF1 HTRA1 TYMP RNF168 WNT7A MTMR14 LPP PPARG SHANK3 CEP19 SBF1 BBIP1 NANOS1 SLC6A1 COLQ CRYGS WDR11 IGF2BP2 IRF4 IL17RC SFXN4 SMC3 OGG1 ADIPOQ CLDN1 PCYT1A ACADSB OPA1 CAV3 LIPH SETD5 P3H2 TRNT1 CIDEC CHKB SCO2 FANCD2 EMX2 OAT ARSA TCF7L2 ITPR1 CRELD1 MXI1 MLC1 TUBGCP6 XPC ECHS1 TP63 DAZL TMEM43
